Paper: PMC4612671
Source: Rummagene, which extracts columns of genes from supplementary tables. Genes are given as human symbols even where the study used another organism, and not in the table's order.

Column: fnins-09-00393.nxml--Gene
Caption: correction for multiple testing. Thirteen SNPs were significant at a threshold of p < 0.000**1**  Promising SNPs (p < 0.001) identified in the exploratory study and selected for further analyses in the validation studyB7H6BEAN1BREC10orf90DEF8DGKBFBXL17FGF5GMDSIGSF11KCNH2LOC344595LPCAT1LPLMRPL17NOS3PCSK5PPM1BPRICKLE1PTPRGPVRL2SEPT2SLC22A16SLC26A7SPRED2SYN2TTC39BWHSC1ZC3H12D
Genes (27): BABAM2, DGKB, SYN2, TTC39B, KCNH2, MRPL17, LPL, SPRED2, ZC3H12D, FBXL17, LPCAT1, IGSF11, C10orf90, PPM1B, BEAN1, NCR3LG1, PTPRG, SLC26A7, GMDS, PCSK5, NOS3, DEF8, FGF5, NSD2, SLC22A16, PRICKLE1, NECTIN2
